Paper: PMC3004722
Source: Rummagene, which extracts columns of genes from supplementary tables. Genes are given as human symbols even where the study used another organism, and not in the table's order.

Column: v1.xml-Table_I-MMP
Genes (10): MMP24 MMP15 MMP7 MMP13 MMP2 MMP9 MMP8 MMP14 MMP16 MMP3
